Paper: PMC7026119
Source: Rummagene, which extracts columns of genes from supplementary tables. Genes are given as human symbols even where the study used another organism, and not in the table's order.

Column: 41398_2020_732_MOESM5_ESM.xlsx-Supplementary_Table_1-Gene
Caption: for the identified variants, the dbNSFP database was accessed. In accordance with Purcell et al.3**1**  Supplementary Table 1
Genes (366): AARS1 ABCA1 ABCA2 ABCC10 ABCC3 ABCC9 ACACA ACIN1 ACOX2 ADAMTS9 ADGB AFDN AFG2B AHCTF1 ALCAM ALKAL1 ALKBH4 ANK3 ANKRD39 ANKS1B AOAH AQP9 AREL1 ARFGAP2 ARFGEF1 ARHGAP21 ARVCF ATCAY ATF7IP ATP13A2 BAIAP2L2 BAZ2B BCORL1 BIRC6 BMERB1 BNIPL BRWD1 C2CD3 CABIN1 CABP2 CACNA1B CAD CAND2 CAPS2 CARD8 CCDC74B CDHR2 CDK5RAP1 CDKL4 CELSR1 CENPE CERS6 CHAF1B CHD7 CHRNA4 CHRNG CILP CLCN1 CLCNKB CLGN CNGB3 CNOT3 CNTN1 COG8 COL7A1 COP1 CPNE6 CPO CRAT CRY1 CSMD1 CSMD3 CUX1 CWC22 CYP26A1 DACH2 DBNDD1 DCAF5 DCHS2 DDC DDX43 DEFB119 DENND1B DENND4A DHX34 DIDO1 DKK2 DMRTA2 DNTTIP2 DOCK6 DOCK8 DOK7 DPP3 DPYS DSCAM DSTYK DYNC2H1 DYNC2LI1 EDN1 EGFL7 EGFLAM EIF2B4 EIF4B EML5 EPHA7 EPS8L2 EPSTI1 ERBB3 EVPL EXOC3 EXOC4 EXOSC1 FABP5 FAHD1 FAM110A FAXDC2 FBLN2 FBN1 FBN2 FBN3 FBXW9 FGA FILIP1 FMO5 FRMD8 FRZB FSIP2 FYB2 GJC3 GPX2 HACL1 HAO2 HERC1 HEXD HNRNPUL2 HOXB2 HOXB9 HS6ST3 HSD17B1 HSD17B2 HSPA12B HTR2B HYAL2 IGFBP1 IGSF8 IL16 IMPG2 INHBC INTS1 IRX3 ITPKB ITSN2 JMJD7-PLA2G4B JPH2 KCNIP1 KCTD16 KCTD19 KIAA1549 KIDINS220 KIF13B KRIT1 KRT33A KRT7 LDHA LDHAL6B LLGL1 LMLN LMNTD2 LNX2 LONP1 LTBP3 LTK MACF1 MASP1 MAU2 MCCC1 MCM10 MCM4 METTL2B MGA MINDY4 MLXIPL MRC2 MRPS35 MTA1 MTNAP1 MUC2 MYH14 MYH7B MYO10 MYO15A MYOM2 MYOM3 NCAPH NCKAP5 NDRG2 NEB NEU4 NISCH NKD2 NME7 NOX5 NPFFR2 NR2C2 NRIP2 NSMF OAS3 OBSCN OCA2 OR14I1 OR52M1 OR5T2 OS9 PCDH18 PCNX1 PDE4B PDF PDLIM7 PDZRN3 PEPD PHKB PHKG1 PISD PITRM1 PKD2L1 PKHD1L1 PLA2G6 PLAT PLEKHG3 PLEKHH2 PLG PMM2 PNPLA7 POC1A PODN POM121L2 PPM1N PPP4R1 PPP4R3B PPP6R1 PPRC1 PRDM15 PRKCSH PRKCZ PRKD1 PROC PRRT4 PTCHD3 PTK6 PTPN23 PTPN6 PZP RAB36 RCN3 RDH13 REC8 RERGL RFTN2 RGS12 RHOT2 RIMS1 RNASE12 RNF115 RNF123 RNF169 RNF19A RNF32 ROBO2 RRM2 SAMD15 SARM1 SCAF1 SCGB1D2 SCN5A SCRN2 SDK1 SETD2 SH3BP2 SHOC1 SLAMF9 SLC26A5 SLC28A2 SLC30A4 SLC35F3 SLC38A10 SLC47A2 SLC50A1 SLC6A2 SLC9A3 SLIT1 SLITRK3 SMPD3 SON SOX13 SP110 SPAG17 SPTA1 SPTAN1 SPTBN5 SRP68 SRRM1 ST3GAL1 STK10 SUFU SUMO4 SVIL SYCP2L SYNE1 SYNPR SYNRG TAB1 TBXA2R TCERG1L TCF25 TCF3 TDRD7 TG TGM5 TGM7 TMCC1 TMED1 TMEM121 TMOD4 TRAPPC10 TRAPPC14 TRAPPC8 TRPM2 TRPV4 TSNARE1 TSPOAP1 TSR1 TTBK2 TTN UGT1A9 USP34 USP4 UVSSA VAT1L VIPR1 VPS33B VWA2 WDR26 WDR3 WDR36 WDR4 WDR53 WDR87 WRN ZBTB24 ZMIZ2 ZNF207 ZNF221 ZNF230 ZNF324B ZNF407 ZNF469 ZNF518B ZNF541 ZNF596 ZNF746 ZNF749 ZNF772 ZNF846 ZNF862 ZPLD1 ZYG11A

Column: 41398_2020_732_MOESM6_ESM.xlsx-Supplementary_Table_2-Gene
Caption: at least one of the applied tools, is provided in the Supplement (Supplementary Table **2**)  Supplementary Table 2
Genes (578): AARS1 ABCA1 ABCA2 ABCC10 ABCC3 ABCC9 ABLIM2 ACACA ACAD11 ACAP3 ACIN1 ACOX2 ADAMTS9 ADGB ADRB1 AFDN AFG2B AGBL3 AHCTF1 AHCY AKAP13 ALCAM ALKAL1 ALKBH4 ALPK3 ANK3 ANKRD39 ANKS1B AOAH AP1G2 AP1M1 AP2B1 APOB AQP9 AR AREL1 ARFGAP2 ARFGEF1 ARHGAP21 ARID3C ARVCF ATAD2B ATAD3A ATCAY ATF7IP ATP11A ATP13A2 BAIAP2L2 BAZ2B BCORL1 BCR BFSP1 BIRC6 BMERB1 BNIPL BRPF3 BRWD1 C1orf53 C20orf96 C2CD3 CABIN1 CABP2 CACNA1B CAD CAND2 CAPRIN2 CAPS2 CARD8 CBLB CCDC74B CCL5 CCT8L2 CDAN1 CDH12 CDHR2 CDK5RAP1 CDKL4 CELSR1 CENPE CERS6 CHAF1B CHD7 CHDH CHRNA4 CHRNG CILP CLCN1 CLCNKB CLGN CNGB3 CNOT12 CNOT3 CNTN1 CNTNAP4 CNTNAP5 COG8 COL6A6 COL7A1 COP1 COPB2 CORO7 CPNE6 CPO CRAT CRY1 CSMD1 CSMD3 CSTF3 CSTL1 CUEDC2 CUX1 CWC22 CYP26A1 CYP2C19 CYP2W1 CYP4F3 DACH2 DALRD3 DBNDD1 DCAF5 DCHS2 DDC DDX18 DDX43 DDX59 DEFB119 DENND1B DENND4A DHX34 DIDO1 DKK2 DMRTA2 DNHD1 DNTTIP2 DOCK6 DOCK8 DOK7 DOP1B DPP3 DPYS DSCAM DSTYK DYNC2H1 DYNC2LI1 E4F1 EDN1 EGFL7 EGFLAM EIF2B4 EIF4B ELFN2 EML5 EPHA7 EPS8L2 EPSTI1 ERBB3 EVPL EXOC3 EXOC4 EXOSC1 F5 FABP5 FAHD1 FAM110A FAXDC2 FBLN2 FBN1 FBN2 FBN3 FBXL20 FBXW9 FCGBP FGA FILIP1 FLG2 FMN1 FMO5 FNDC1 FOXP1 FREM1 FREY1 FRMD8 FRZB FSIP2 FYB2 G6PC3 GART GDF6 GJC3 GLYCTK GON4L GPR150 GPRIN2 GPX2 GRIP1 GTSE1 GUCY2D HACL1 HAO2 HAPLN1 HBS1L HDAC4 HEMK1 HERC1 HEXD HHIPL1 HNRNPUL2 HOXB2 HOXB9 HS6ST3 HSD17B1 HSD17B2 HSPA12B HTR2B HYAL2 HYCC1 IARS1 ICE1 ID1 IER2 IFNAR1 IGF2BP3 IGFBP1 IGSF8 IL16 IMPG2 INHBC INO80D INTS1 INTS9 IQSEC1 IRX3 ITGA9 ITGAD ITPKB ITSN2 JMJD7-PLA2G4B JPH2 KBTBD11 KCNG4 KCNIP1 KCTD16 KCTD19 KEL KIAA1549 KIAA1549L KIDINS220 KIF13B KRIT1 KRT1 KRT33A KRT7 KRTAP27-1 LATS2 LCOR LDHA LDHAL6B LLGL1 LMLN LMNTD2 LNX2 LONP1 LPCAT4 LRRC14B LRRC3C LTBP3 LTK MACF1 MAPK15 MASP1 MATN3 MAU2 MCCC1 MCM10 MCM4 MED21 MERTK METTL2B MEX3D MGA MICAL1 MINDY4 MLXIPL MMP24 MRC2 MRGPRE MRPS35 MTA1 MTNAP1 MUC2 MUC4 MUC5B MYCBPAP MYH10 MYH14 MYH7B MYH8 MYO10 MYO15A MYO1A MYOM2 MYOM3 NAALADL1 NACA NCAPH NCKAP5 NDRG2 NEB NECTIN3 NES NEU4 NFATC2IP NFIA NHSL3 NIBAN2 NISCH NKD2 NLRP11 NME7 NMUR1 NOX5 NPFFR2 NR2C2 NRIP2 NSD2 NSMF OAS3 OBSCN OCA2 OR14I1 OR2L5 OR4D6 OR4F6 OR51B2 OR51V1 OR52M1 OR5K4 OR5T2 OR6C1 OR8J1 OS9 PARVB PC PCDH17 PCDH18 PCNX1 PCNX3 PCSK7 PDE4B PDF PDIA2 PDLIM7 PDZD2 PDZRN3 PEDS1 PEG3 PEPD PER2 PHKB PHKG1 PHLPP2 PIK3C2G PISD PITRM1 PKD2L1 PKHD1L1 PLA2G4B PLA2G6 PLAT PLEKHG3 PLEKHH2 PLG PMM2 PNPLA7 POC1A PODN POLRMT POM121L2 PPM1N PPP4R1 PPP4R3B PPP6R1 PPRC1 PRDM15 PRKCSH PRKCZ PRKD1 PRKDC PROC PROZ PRR11 PRRT4 PSMD1 PSMD2 PTCHD3 PTK6 PTPMT1 PTPN23 PTPN6 PVRIG PZP RAB36 RAD50 RCN3 RDH13 REC8 REM1 RERE RERGL RFTN2 RGS12 RHOT2 RIMS1 RIMS2 RIOK1 RIPK2 RNASE12 RNF115 RNF123 RNF133 RNF169 RNF19A RNF32 RNPC3 ROBO2 RRM2 RTL1 RUSC1 RYR3 SACK1C SACK1H SAMD15 SARM1 SCAF1 SCAF4 SCGB1D2 SCN5A SCRN2 SCYL1 SDK1 SETD2 SFMBT1 SH3BP2 SH3BP4 SHISA2 SHOC1 SLAMF9 SLC25A30 SLC26A5 SLC28A2 SLC30A4 SLC35F3 SLC38A10 SLC47A2 SLC50A1 SLC6A2 SLC6A20 SLC9A1 SLC9A3 SLIT1 SLITRK3 SLTM SMPD3 SON SORL1 SORT1 SOX13 SP110 SPAG17 SPDL1 SPTA1 SPTAN1 SPTBN5 SRP68 SRRM1 ST3GAL1 STAT6 STBD1 STK10 STRA6 STX19 SUFU SULT6B1 SUMO4 SUPT20H SVIL SYCP2L SYNE1 SYNPR SYNRG TAB1 TBXA2R TCERG1L TCF25 TCF3 TDRD7 TEAD2 TENM2 TEP1 TET2 TEX55 TG TGM5 TGM7 TLN2 TMBIM6 TMC5 TMCC1 TMED1 TMEM121 TMEM121B TMEM61 TMEM63A TMOD4 TNN TNR TOPORS TRAPPC10 TRAPPC14 TRAPPC8 TRIP6 TRPM2 TRPV4 TSHZ1 TSNARE1 TSPOAP1 TSR1 TTBK2 TTLL3 TTN UGT1A9 UGT3A1 UNC5CL USB1 USP34 USP4 UVSSA VAT1L VIPR1 VPS13B VPS33B VWA2 VWF WASF3 WDR26 WDR3 WDR36 WDR4 WDR53 WDR87 WRN XIRP2 YBX3 ZBTB24 ZBTB5 ZG16B ZMIZ2 ZNF207 ZNF221 ZNF225 ZNF230 ZNF283 ZNF324B ZNF407 ZNF445 ZNF469 ZNF513 ZNF518B ZNF541 ZNF596 ZNF696 ZNF746 ZNF749 ZNF772 ZNF846 ZNF862 ZPLD1 ZYG11A

Column: 41398_2020_Article_732.nxml--Gene
Caption: Analyses were performed to determine whether any of the **3**  Overview of the analysis to determine whether any of the 368 genes with rare and potentially functional variants have been implicated in previous next-generation sequencing studies (NGS) or genome-wide association studies (GWAS) of bipolar disorder (BD)ANK3ANKRD39BZRAP1CABIN1CUX1DPP3MACF1MAU2MYH7BMYO10NISCHOBSCNPOC1APRKCZPROCRIMS1SYNE1TTBK2ZBTB24
Genes (19): ANK3 ANKRD39 CABIN1 CUX1 DPP3 MACF1 MAU2 MYH7B MYO10 NISCH OBSCN POC1A PRKCZ PROC RIMS1 SYNE1 TSPOAP1 TTBK2 ZBTB24
